Paper: PMC6495262
Source: Rummagene, which extracts columns of genes from supplementary tables. Genes are given as human symbols even where the study used another organism, and not in the table's order.

Column: 142488_2_supp_292074_pnj48d.xlsx-proteinGroups-Gene_names
Caption: Supplementary table 4
Genes (1588): A2ML1, AAAS, AACS, AAMDC, AARS1, ABCD3, ABCE1, ABCF2, ABCF3, ABLIM1, ACAA1, ACAA2, ACACA, ACADL, ACADS, ACADVL, ACAP1, ACAT1, ACAT2, ACLY, ACO2, ACOT7, ACOT9, ACP1, ACP3, ACSL3, ACTB, ACTBL2, ACTG1, ACTN1, ACTN4, ACTR2, ACTR3, ADAR, ADH5, ADNP, ADRM1, ADSL, ADSS2, AGO1, AGO2, AGO3, AGPS, AHCY, AHNAK, AHSA1, AIFM1, AIMP1, AIMP2, AIP, AK2, AKAP8, AKR1A1, AKR1B10, AKR1B15, ALDH16A1, ALDH18A1, ALDH1A3, ALDH1B1, ALDH1L2, ALDH2, ALDH3A2, ALDH6A1, ALDH9A1, ALDOA, ALDOC, ALOX12B, ALYREF, AMBRA1, ANKRD17, ANKRD36C, ANP32B, ANP32E, ANXA1, ANXA3, ANXA4, ANXA5, ANXA6, ANXA7, AP1G1, AP1M1, AP1S1, AP2A1, AP2M1, AP2S1, AP3B1, APC, APEX1, API5, APMAP, APOC3, APOD, APRT, ARCN1, ARF4, ARF5, ARF6, ARFIP1, ARG1, ARHGAP1, ARHGAP10, ARHGAP23, ARHGDIA, ARHGEF11, ARHGEF2, ARL1, ARL3, ARMCX5, ARPC1B, ARPC2, ARPC3, ARPC5, ARPC5L, ARVCF, ASNS, ASPRV1, ASS1, ATAD2, ATAD3A, ATAD3B, ATG12, ATIC, ATL2, ATL3, ATP1A2, ATP5F1A, ATP5F1B, ATP5F1C, ATP5MK, ATP5PO, ATP6V0D1, ATP6V1A, ATXN10, ATXN2L, AUTS2, AZGP1, BABAM2, BAG2, BAG3, BAG6, BANF1, BAX, BAZ1B, BCAS2, BCAT1, BCL2L14, BCLAF1, BGN, BLM, BLMH, BLVRA, BLVRB, BMS1, BPNT1, BRD9, BRIX1, BTBD16, BTF3, BTN1A1, BUB3, BYSL, BZW1, BZW2, C19orf53, C1QBP, C6orf15, C7orf25, C8orf82, CA2, CACNA1A, CACYBP, CAD, CALD1, CALML3, CALML5, CALR, CALU, CAMK2D, CAMK2G, CAND1, CANX, CAP1, CAPG, CAPN1, CAPN12, CAPN2, CAPN5, CAPNS1, CAPRIN1, CAPZA1, CAPZA2, CAPZB, CARM1, CARS1, CASP14, CASP3, CAT, CAV1, CAVIN1, CBR1, CBX3, CCAR1, CCAR2, CCDC47, CCPG1, CCT2, CCT3, CCT4, CCT5, CCT6A, CCT6B, CCT7, CCT8, CD44, CD59, CDC20, CDC37, CDC42, CDK1, CDK5RAP1, CDK9, CDSN, CELF1, CFL1, CFL2, CGAS, CHCHD3, CHERP, CHI3L2, CHP1, CHTF18, CIAO1, CIAPIN1, CKAP4, CKAP5, CKM, CLEC11A, CLIC1, CLIC3, CLIC4, CLNS1A, CLPX, CLTC, CLU, CLUH, CMPK1, CNBP, CNN2, CNN3, CNOT1, CNP, CNTNAP5, COL15A1, COL1A1, COL1A2, COLGALT1, COPA, COPB1, COPB2, COPE, COPG1, COPS3, COPS4, COPS5, COPS7A, COPZ1, CORO1C, CORO2A, CORO2B, CORO7, CPA4, CPEB4, CPNE1, CPNE3, CPSF1, CPSF2, CPSF6, CPSF7, CRABP1, CRABP2, CRK, CRYAB, CRYBG3, CS, CSDE1, CSE1L, CSNK2B, CSPG4, CSRP1, CSRP2, CSTA, CSTB, CSTF1, CTBP1, CTBP2, CTNNA1, CTNNA2, CTNNB1, CTNNBL1, CTNND1, CTPS1, CTSB, CTSD, CTSZ, CTU1, CUL9, CYB5A, CYB5R3, CYC1, CYFIP1, CYLD, CYP51A1, DAB2IP, DAD1, DAP3, DARS1, DARS2, DAZAP1, DBI, DBN1, DCAKD, DCD, DCTN1, DCTN2, DCTN3, DCTN4, DDAH1, DDB1, DDI2, DDOST, DDX1, DDX17, DDX18, DDX21, DDX23, DDX25, DDX27, DDX39A, DDX39B, DDX46, DDX47, DDX5, DDX6, DEK, DERA, DHCR7, DHFR2, DHRS2, DHX15, DHX29, DHX30, DHX36, DHX9, DIMT1, DIS3, DKC1, DLAT, DLG1, DLST, DNAH7, DNAJA1, DNAJA2, DNAJA3, DNAJB11, DNAJC7, DNAJC9, DNM1L, DNM2, DNMT1, DPM1, DPP3, DPYSL2, DPYSL3, DR1, DRG1, DRG2, DSC1, DSC3, DSG1, DSP, DSTN, DTX2, DUS3L, DUT, DYNC1H1, DYNC1I2, DYNC1LI1, ECM1, EDC4, EEF1B2, EEF1D, EEF1G, EEF2, EFTUD2, EHD1, EHD2, EHD4, EIF2A, EIF2AK2, EIF2B4, EIF2B5, EIF2S1, EIF2S2, EIF3A, EIF3B, EIF3D, EIF3E, EIF3F, EIF3G, EIF3H, EIF3I, EIF3J, EIF3K, EIF3L, EIF3M, EIF4A1, EIF4A2, EIF4A3, EIF4E, EIF4G1, EIF4G2, EIF4H, EIF5, EIF6, ELAVL1, ELOB, ELOC, ELP1, EMC1, EMC2, EMD, EML1, ENDOU, ENDOV, ENO1, ENO2, ENO3, EP300, EPB41L2, EPB41L3, EPHA2, EPPK1, EPRS1, EPS8L1, ERH, ERO1A, ESD, ESYT1, ESYT2, ETF1, ETFA, ETFB, ETHE1, EVPL, EXOSC3, EXOSC4, EZR, FABP3, FABP5, FADS2, FAF2, FAHD1, FAM120A, FAM186A, FAM32A, FAR1, FARP1, FARSA, FARSB, FASN, FAT2, FBL, FBLL1, FBLN2, FBN2, FBXL18, FDPS, FECH, FEN1, FERMT2, FH, FHL1, FHL2, FIP1L1, FKBP10, FKBP2, FKBP4, FKBP9, FLII, FLNA, FLNB, FLNC, FLOT2, FMR1, FN1, FRG1, FSCN1, FTSJ1, FTSJ3, FUBP1, FUBP3, FXR1, G3BP1, G6PD, GALE, GALK1, GAN, GANAB, GAPDH, GAPVD1, GART, GBA1, GCN1, GDI1, GDI2, GET3, GFPT1, GGCT, GIGYF1, GINS4, GLE1, GLO1, GLOD4, GLRX3, GLS, GLTP, GLUL, GM2A, GMPPA, GMPPB, GMPS, GNAS, GNB1, GOLGA4, GOT1, GOT2, GP2, GPC1, GPC6, GPS1, GRB10, GRHPR, GRPEL1, GRSF1, GRWD1, GSDMA, GSPT1, GSPT2, GSR, GSTO1, GSTP1, GTF3C4, GTPBP4, H1-0, H1-10, H1-2, H1-5, H2AC21, H2AX, H3-3A, H3-7, H3C15, H4C1, HACD4, HADHA, HADHB, HAL, HAT1, HBA1, HCFC1, HDLBP, HELLS, HELZ, HIBCH, HK1, HLTF, HMCES, HMGA1, HMGCS1, HMGN2, HMGN3, HMGN4, HMMR, HMOX1, HNRNPA0, HNRNPA2B1, HNRNPA3, HNRNPAB, HNRNPD, HNRNPDL, HNRNPF, HNRNPH1, HNRNPH2, HNRNPH3, HNRNPK, HNRNPL, HNRNPLL, HNRNPM, HNRNPR, HNRNPU, HNRNPUL1, HP1BP3, HPRT1, HSD17B4, HSP90AA1, HSP90AB1, HSP90B1, HSPA4, HSPA4L, HSPA5, HSPA8, HSPA9, HSPB1, HSPB8, HSPBP1, HSPD1, HSPG2, HSPH1, HTATIP2, HUWE1, HYAL2, HYOU1, IARS1, IDE, IDH1, IDH2, IDH3A, IDH3B, IDH3G, IDI1, IER3IP1, IGF2BP2, IGF2BP3, IK, IL17RB, IL18, IL1RN, IL36G, IL36RN, ILF2, ILF3, ILK, ILKAP, IMMT, IMP3, IMPA1, IMPDH2, INTS1, INTS11, IPO5, IPO7, IPO9, IQGAP1, IST1, ITGB1, ITPA, IVL, JUP, KARS1, KATNAL2, KDM2A, KHSRP, KIAA1217, KIF11, KIF5B, KIF7, KIR2DS1, KLHL7, KLK10, KLK7, KLK9, KPLCE, KPNA2, KPNB1, KPRP, KRT18, KRT2, KRT6B, LAMB1, LAMB3, LAMC1, LAMC2, LAMP1, LANCL1, LAP3, LARP1, LARP4, LARS1, LASP1, LBR, LCN2, LDHA, LDHB, LGALS1, LGALS3, LGALS3BP, LGALS7, LGALSL, LIG1, LIMS1, LMAN2, LMCD1, LMNA, LMNB1, LMNB2, LMOD2, LONP1, LOXL1, LOXL4, LPL, LPO, LPP, LRCH3, LRP1, LRPPRC, LRRC23, LRRC40, LRRC47, LRRC59, LSM10, LSM12, LSM3, LTA4H, LUC7L3, LY6D, LYZ, MACROH2A1, MACROH2A2, MAGED1, MAN2A1, MAOA, MAP1B, MAP2K1, MAP2K2, MAP3K20, MAPK1, MAPRE1, MAT2A, MAT2B, MATR3, MBNL1, MBNL2, MCAT, MCM2, MCM3, MCM4, MCM5, MCM6, MCM7, MDH1, MDH2, MDK, ME1, MEMO1, METAP1, MIF, MISP, MMUT, MOV10, MPP2, MRPL4, MRPL58, MRPS14, MRPS21, MRPS23, MRPS7, MSI2, MSN, MT-CO2, MTA2, MTAP, MTCH2, MTHFD1, MTHFD1L, MTHFD2, MTPAP, MTREX, MUC16, MYBBP1A, MYEF2, MYH10, MYH14, MYH15, MYH4, MYH9, MYL11, MYL6, MYO1B, MYO1C, MYO6, MYOF, NAA15, NAA50, NACA, NAGK, NAMPT, NANS, NAPA, NARS1, NASP, NAT10, NCAPD2, NCAPH, NCBP1, NCCRP1, NCKAP1, NCLN, NDRG2, NDUFA10, NDUFA5, NDUFS3, NEDD4, NEDD4L, NEFM, NES, NFE2L2, NIBAN2, NIFK, NLN, NME1, NOA1, NOLC1, NONO, NOP2, NOP56, NOP58, NPEPPS, NPM1, NPRL2, NRBP1, NSF, NSFL1C, NSUN2, NSUN5, NT5C, NT5C3A, NT5C3B, NUBP2, NUCLEOLIN, NUDC, NUDCD2, NUDT21, NUMA1, NUP155, NUP205, NUP54, NUP93, NUP98, NXF1, OLA1, OSBPL10, OSBPL9, OSTC, OTUB1, OXCT1, OXSR1, P4HB, PA2G4, PABPC4, PABPN1, PACSIN2, PAFAH1B1, PAFAH1B2, PAFAH1B3, PAICS, PAK1, PAK2, PAK3, PALLD, PAN2, PAN3, PAPSS1, PAQR5, PARK7, PARP1, PARP12, PARVA, PATL1, PBDC1, PC, PCBP1, PCBP2, PCK2, PCMT1, PCNA, PDCD10, PDCD5, PDCD6, PDCD6IP, PDE12, PDHA1, PDHB, PDIA3, PDIA4, PDIA6, PDK3, PDLIM1, PDLIM5, PDLIM7, PDS5A, PDXP, PEA15, PEBP1, PES1, PFAS, PFDN1, PFDN2, PFDN6, PFKL, PFKM, PFKP, PFN1, PGAM5, PGD, PGK1, PGLS, PGM1, PGM2, PGP, PGRMC1, PHB1, PHB2, PHGDH, PI3, PIK3C2A, PIN1, PIP, PITPNB, PITRM1, PKLR, PKM, PKP1, PKP2, PKP3, PKP4, PLA2G4B, PLA2G4E, PLAA, PLCG1, PLEC, PLEKHA7, PLOD1, PLP2, PLS3, PMM1, PMM2, PMPCB, PNP, POF1B, POLD1, POLD2, POLR1A, POLR1B, POLR1C, POLR2A, POLR2B, POLR2C, POLR2E, POLR2H, POLR2L, POLRMT, POR, PPA1, PPFIBP2, PPIA, PPIB, PPIC, PPID, PPIH, PPL, PPP1CA, PPP1CB, PPP1CC, PPP1R13L, PPP1R7, PPP2R1A, PPP2R1B, PPP2R2A, PPP2R5D, PPP4C, PPP6R3, PRDX1, PRDX2, PRDX3, PRDX4, PRDX5, PRDX6, PREP, PRKAR1A, PRKCA, PRKCD, PRKD2, PRKDC, PRKRA, PRMT1, PRMT3, PRMT5, PRPF19, PRPF3, PRPF4, PRPF40A, PRPF6, PRPF8, PRRC2B, PRSS3, PSAT1, PSIP1, PSMA1, PSMA2, PSMA3, PSMA4, PSMA5, PSMA6, PSMA7, PSMB1, PSMB2, PSMB3, PSMB4, PSMB5, PSMB6, PSMB7, PSMC1, PSMC2, PSMC3, PSMC4, PSMC5, PSMC6, PSMD1, PSMD11, PSMD12, PSMD13, PSMD14, PSMD2, PSMD3, PSMD5, PSMD6, PSMD7, PSMD8, PSME1, PSME2, PSME3, PTBP1, PTGES3, PTMA, PTPN11, PTPN23, PTRH1, PUF60, PUM1, PUM2, PUS1, PXDN, PYCR1, PYCR3, PYGB, QPCTL, RAB10, RAB14, RAB18, RAB1A, RAB1B, RAB21, RAB34, RAB5A, RAB5B, RAB5C, RAB6A, RAB6B, RAB7A, RACK1, RAD23B, RAE1, RAG1, RALY, RAN, RANBP1, RANBP2, RANBP3, RANGAP1, RAP1GDS1, RARS1, RASAL2, RAVER1, RBFA, RBL2, RBM14, RBM17, RBM3, RBM39, RBM45, RBM7, RBM8A, RBMS1, RBMS2, RBMX, RCC2, RCN2, RDH11, RDH12, RDX, RECQL, REEP5, RELA, RER1, RFC2, RFC3, RFC4, RFC5, RHEB, RHOA, RHOC, RHOG, RIN3, RNASE7, RNF213, RNH1, RPA1, RPA2, RPA3, RPL10, RPL10A, RPL11, RPL12, RPL13, RPL14, RPL15, RPL18, RPL18A, RPL19, RPL21, RPL22, RPL22L1, RPL23, RPL23A, RPL24, RPL27, RPL27A, RPL28, RPL29, RPL3, RPL30, RPL31, RPL32, RPL34, RPL35, RPL35A, RPL36, RPL36AL, RPL37, RPL37A, RPL38, RPL39L, RPL4, RPL5, RPL6, RPL7, RPL7A, RPL7L1, RPL8, RPL9, RPLP2, RPN1, RPN2, RPP25L, RPP30, RPS11, RPS12, RPS13, RPS14, RPS15, RPS15A, RPS16, RPS17, RPS18, RPS19, RPS2, RPS20, RPS21, RPS23, RPS24, RPS25, RPS27, RPS27L, RPS28, RPS29, RPS3, RPS3A, RPS4X, RPS5, RPS6, RPS7, RPS8, RPS9, RPSA, RRAS2, RRBP1, RRM1, RRP8, RRP9, RSL1D1, RSU1, RTCB, RTN3, RTN4, RTRAF, RUVBL1, RUVBL2, RYR3, S100A10, S100A11, S100A12, S100A14, S100A16, S100A4, S100A6, S100A7, S100A7A, S100A8, S100A9, S100P, SAE1, SAMD9, SAMHD1, SAR1A, SAR1B, SARNP, SART1, SART3, SAXO4, SBDS, SBF1, SBSN, SCAMP3, SCFD1, SDC4, SDCBP2, SDF2L1, SDHA, SEC13, SEC16A, SEC22B, SEC23A, SEC23B, SEC24B, SEC24C, SEC31A, SEC61B, SEH1L, SENP1, SERBP1, SERPINB1, SERPINB12, SERPINB2, SERPINB3, SERPINB4, SERPINB5, SERPINB7, SERPINH1, SF1, SF3A1, SF3A3, SF3B1, SF3B2, SF3B3, SFN, SFPQ, SFXN1, SFXN3, SGPL1, SH3BGRL3, SH3GLB1, SHISA2, SHKBP1, SHMT1, SHMT2, SIN3B, SKP1, SLC25A1, SLC25A11, SLC25A13, SLC25A24, SLC25A3, SLC25A4, SLC25A5, SLC25A6, SLC3A2, SLIRP, SLMAP, SLTM, SMAP1, SMARCA5, SMARCE1, SMC1A, SMC2, SMC3, SMC4, SMPD3, SMU1, SMYD5, SNCA, SND1, SNRNP200, SNRNP70, SNRPA, SNRPA1, SNRPB2, SNRPD1, SNRPD2, SNRPD3, SNRPE, SNRPF, SNTB2, SNU13, SNX12, SNX18, SNX2, SNX27, SNX3, SNX33, SNX6, SNX7, SNX9, SOD1, SOD2, SORD, SPATA2, SPCS3, SPRR2A, SPTAN1, SPTBN1, SRCIN1, SREK1IP1, SRI, SRM, SRP54, SRP68, SRP72, SRPRA, SRPRB, SRRM2, SRRT, SRSF1, SRSF10, SRSF3, SRSF6, SRSF7, SRSF9, SSB, SSBP1, SSR1, SSR4, SSRP1, STAG3, STAP1, STAT3, STAU1, STIP1, STK3, STK39, STK4, STMN1, STOML2, STRAP, STT3A, STT3B, STUB1, STX5, STX7, SUB1, SUCLG1, SUGT1, SULT2B1, SUPT16H, SURF4, SYNCRIP, SYNE1, TAB2, TACO1, TAF15, TAF6L, TAGLN, TAGLN2, TAGLN3, TALDO1, TARDBP, TARS1, TAT, TATDN1, TAX1BP3, TBC1D15, TBCB, TBCD, TCEA1, TCF20, TCOF1, TCP1, TECR, TFAM, TFG, TFRC, TGFB1I1, TGM1, TGM3, THOC3, THOC6, THOP1, THRAP3, THUMPD1, THY1, TIA1, TIAL1, TIMM50, TINAGL1, TJP3, TKT, TLN1, TLN2, TM9SF2, TM9SF4, TMC5, TMED10, TMED2, TMED9, TMEM100, TMEM109, TMEM33, TMOD3, TMPO, TMTC2, TNNC2, TNRC6A, TNRC6B, TNS2, TOLLIP, TOP1, TOP2A, TOP2B, TOPBP1, TP53, TP53RK, TPD52L2, TPI1, TPM1, TPM3, TPM4, TPP2, TPT1, TRA2A, TRA2B, TRAF2, TRAP1, TRAPPC3, TREX2, TRIM21, TRIM25, TRIM27, TRIM28, TRIM29, TRIM3, TRIM32, TRIM46, TRIM47, TRIM56, TRIM58, TRIP6, TRMT1, TSFM, TSG101, TSLIG3A, TSLIG3B, TSN, TTLL12, TTN, TUBA1A, TUBA1B, TUBA4A, TUBB, TUBB2A, TUBB2B, TUBB3, TUBB4A, TUBB4B, TUBB6, TUFM, TUT4, TWF1, TXLNA, TXN, TXNDC17, TXNDC5, TXNDC9, TXNL1, TXNRD1, TYMP, TYMS, U2AF1, U2AF2, UBA1, UBA2, UBA3, UBAP2L, UBE2K, UBE2M, UBE2Z, UBE4B, UBQLN2, UBR4, UBR5, UBTF, UBXN1, UCHL3, UCHL5, UGDH, UGGT1, UGP2, UMPS, UPF1, UQCRC2, USO1, USP14, USP15, USP19, USP5, USP54, USP9X, VARS1, VAT1, VBP1, VCL, VCP, VDAC1, VDAC2, VDAC3, VIM, VIPAS39, VPS26A, VPS28, VPS29, VPS33B, VPS35, VPS36, VPS4B, VSTM2B, VTA1, VWA5A, VWA8, WARS1, WBP11, WBP2, WDR1, WDR18, WDR33, WDR6, WDR70, WDR82, XDH, XPO1, XPOT, XRCC5, XRCC6, XRN1, XRN2, YARS1, YBX1, YBX3, YLPM1, YTHDF2, YWHAB, YWHAE, YWHAG, YWHAH, YWHAQ, YWHAZ, ZC2HC1B, ZC3H14, ZC3H7A, ZC3H7B, ZC3HAV1, ZC3HAV1L, ZFP36, ZFR, ZNF185, ZNF281, ZNF638, ZNF691, ZNFX1, ZNRD2, ZSWIM3

Column: 142488_2_supp_292074_pnj48d.xlsx-PAC-Gene_names
Caption: Supplementary table 4
Genes (349): ABCE1, ABLIM1, ACAA2, ACAT1, ACLY, ACP1, ACSL3, ACTB, ACTG1, ACTN1, ACTN4, ADAR, ADNP, AGO2, AGO3, AGPS, AHCY, AKAP8, ALDH1B1, ALDH9A1, AP2A1, AP2M1, ARF4, ARPC1B, ASNS, ASS1, ATAD3A, ATP5F1A, AUTS2, BAG2, BANF1, C6orf15, C8orf82, CAD, CALML3, CAMK2D, CAMK2G, CAPN2, CCT3, CCT4, CCT5, CCT6A, CCT7, CCT8, CDC42, CFL1, CLEC11A, CLIC4, CLTC, COPA, CORO2A, CORO7, CPEB4, CPNE3, CRYAB, CSTF1, CTBP2, CTNND1, CTPS1, CYLD, DDX1, DDX17, DDX21, DDX39A, DDX5, DHRS2, DHX9, DNAJA1, DNAJA2, DNAJA3, DNAJB11, DPM1, DUS3L, EEF1D, EEF1G, EIF2S1, EIF2S2, EIF4A1, EIF4A3, EIF4G2, ELAVL1, ENO1, EP300, ERH, FABP5, FAM120A, FARSA, FASN, FEN1, FHL1, FHL2, FIP1L1, FLNA, FLNC, FSCN1, G6PD, GALK1, GAPDH, GFPT1, GLS, GMPS, GSTO1, H1-0, H1-2, H3C15, H4C1, HADHA, HADHB, HELZ, HK1, HNRNPA0, HNRNPA2B1, HNRNPA3, HNRNPD, HNRNPDL, HNRNPF, HNRNPH1, HNRNPH2, HNRNPK, HNRNPL, HNRNPLL, HNRNPM, HNRNPU, HNRNPUL1, HP1BP3, HSD17B4, HSP90AB1, HSPA5, HSPA8, HSPA9, HSPB1, HSPD1, HSPG2, ILK, IQGAP1, KRT18, KRT2, LAMB3, LAMC2, LANCL1, LARP4, LGALS1, LGALS3BP, LIMS1, LMCD1, LMNA, LMNB1, LRRC47, MAGED1, MATR3, MBNL1, MCM4, MCM5, MCM6, MCM7, MEMO1, MIF, MISP, MRPS7, MTHFD1, MTHFD1L, MYH10, MYH9, MYL6, MYO1C, NARS1, NDUFA10, NONO, NPM1, NSUN2, NXF1, OSBPL10, PA2G4, PABPC4, PALLD, PCBP1, PCBP2, PCK2, PCMT1, PCNA, PDHA1, PDIA6, PDLIM7, PFAS, PFKM, PFKP, PFN1, PGK1, PHGDH, PIK3C2A, PKM, PKP2, PLAA, PLEC, PMM2, POLD1, POLR1A, POLR1B, POLR1C, POLR2A, POLR2B, POLR2L, PPIA, PPIB, PPP1CA, PPP1R13L, PRDX1, PRKCD, PRRC2B, PSMA1, PSMC2, PSMC4, PSMC5, PSMC6, PSMD2, PTGES3, PUM1, RAN, RBM14, RBMS2, RBMX, RECQL, RFC2, RFC3, RFC5, RNH1, RPA1, RPL10, RPL10A, RPL11, RPL12, RPL13, RPL14, RPL15, RPL18, RPL18A, RPL19, RPL21, RPL22, RPL23, RPL23A, RPL24, RPL27, RPL27A, RPL28, RPL3, RPL34, RPL35, RPL35A, RPL37A, RPL38, RPL4, RPL6, RPL7, RPL7A, RPL8, RPL9, RPP30, RPS11, RPS13, RPS14, RPS15A, RPS16, RPS17, RPS18, RPS19, RPS2, RPS20, RPS23, RPS24, RPS25, RPS27, RPS27L, RPS29, RPS3, RPS3A, RPS4X, RPS5, RPS6, RPS8, RPS9, RRM1, RSU1, RTCB, RTRAF, SAMHD1, SBDS, SBF1, SEC24C, SERPINH1, SFPQ, SHKBP1, SLC25A1, SLC25A13, SLC25A3, SLC25A5, SLIRP, SNRPA1, SNX18, SNX9, SPTAN1, SPTBN1, SRP68, SRRT, SYNCRIP, TAF15, TARDBP, TARS1, TCP1, TGFB1I1, THRAP3, TIAL1, TNRC6A, TNRC6B, TOP1, TRIM21, TRIM28, TRIM32, TRIP6, TSLIG3B, TUBA1B, TUBA4A, TUBB, TUBB2B, TUBB3, TUBB4A, TUBB4B, TUBB6, TUFM, U2AF1, U2AF2, UGDH, UPF1, USP54, VARS1, VIM, VIPAS39, VPS33B, WARS1, WDR33, WDR70, XRCC5, XRCC6, XRN1, XRN2, YBX1, YLPM1, ZC3HAV1, ZFP36

Column: 142488_2_supp_292074_pnj48d.xlsx-In-gel-Gene_names
Caption: Supplementary table 4
Genes (352): ABLIM1, ACAA2, ACAT1, ACLY, ACOT7, ACP1, ACSL3, ACTB, ACTN1, ACTN4, ACTR3, ADAR, ADNP, AGO2, AGO3, AGPS, AHCY, AKAP8, ALDH16A1, ALDH1B1, ALDH9A1, AP2A1, AP2M1, ARCN1, ARF4, ARPC1B, ASNS, ASS1, ATAD3A, ATP5F1A, ATP5F1C, AUTS2, BAG2, BCL2L14, BLVRA, BUB3, C8orf82, CAD, CAMK2D, CAMK2G, CAPN2, CCAR1, CCT3, CCT4, CCT5, CCT6A, CCT7, CCT8, CFL1, CLEC11A, CLIC1, CLIC4, CLTC, COPA, CORO2A, CORO2B, CPEB4, CPNE3, CPSF1, CPSF2, CRYAB, CSTF1, CTBP2, CTNND1, CTPS1, DDX1, DDX17, DDX39A, DDX5, DHCR7, DHRS2, DHX9, DNAJA1, DNAJA3, DPM1, DUS3L, EEF1D, EEF1G, EIF2S1, EIF4A1, EIF4A3, EIF4G2, ELAVL1, EMD, ENO1, EP300, FABP5, FAM120A, FAM32A, FASN, FDPS, FEN1, FHL2, FLNA, FLNC, FSCN1, G6PD, GAPDH, GFPT1, GMPPB, GMPS, H1-0, H1-2, H3C15, H4C1, HADHA, HADHB, HELZ, HK1, HNRNPA0, HNRNPA2B1, HNRNPD, HNRNPDL, HNRNPF, HNRNPH1, HNRNPH2, HNRNPH3, HNRNPK, HNRNPL, HNRNPLL, HNRNPM, HNRNPU, HNRNPUL1, HSD17B4, HSP90AB1, HSPA5, HSPA8, HSPA9, HSPB1, HSPD1, HSPG2, IL18, ILK, IQGAP1, KRT18, KRT2, LAMB3, LAMC2, LANCL1, LARP4, LDHA, LGALS1, LIMS1, LMCD1, LMNA, LMNB1, LRRC40, LRRC47, MAGED1, MATR3, MBNL1, MCM3, MCM4, MCM5, MCM6, MCM7, MEMO1, MIF, MISP, MTHFD1, MTHFD1L, MYH9, MYL6, MYO1C, MYO6, NAMPT, NARS1, NONO, NPM1, NSUN2, NT5C, NXF1, OSBPL10, OTUB1, OXCT1, OXSR1, P4HB, PA2G4, PABPC4, PCBP1, PCBP2, PCK2, PCMT1, PCNA, PDE12, PDHA1, PDIA6, PDLIM7, PDXP, PFAS, PFKM, PFKP, PFN1, PGAM5, PGK1, PGP, PHGDH, PIK3C2A, PKM, PKP2, PLAA, PLEC, PMM2, POLD1, POLD2, POLR1C, POLR2A, POLR2B, PPA1, PPIA, PPIB, PPP1CA, PPP1R13L, PRKCA, PRRC2B, PSMA1, PSMC1, PSMC2, PSMC3, PSMC4, PSMC5, PSMC6, PSMD2, PYCR1, RALY, RAN, RBM14, RBMS2, RBMX, RECQL, RFC2, RFC3, RFC4, RFC5, RNH1, RPA1, RPA2, RPL10, RPL11, RPL12, RPL13, RPL22, RPL23, RPL23A, RPL24, RPL27, RPL27A, RPL3, RPL4, RPL7, RPL7A, RPL9, RPP30, RPS11, RPS13, RPS14, RPS15A, RPS16, RPS17, RPS18, RPS19, RPS2, RPS20, RPS23, RPS25, RPS3, RPS3A, RPS4X, RPS5, RPS6, RPS8, RPS9, RRM1, RTCB, RTRAF, RUVBL2, SAMHD1, SBDS, SBF1, SEC24C, SEH1L, SERPINH1, SFPQ, SFXN3, SHKBP1, SLC25A1, SLC25A13, SLC25A3, SLC25A5, SLC25A6, SLIRP, SMU1, SNRPA1, SNX18, SPATA2, SPTAN1, SPTBN1, SRRT, STAU1, SUCLG1, TARDBP, TARS1, TCP1, TFG, TGFB1I1, TIAL1, TIMM50, TMEM33, TNRC6A, TNRC6B, TPM3, TRIM21, TRIM27, TRIM32, TRIM58, TRIP6, TSLIG3A, TUBA1B, TUBA4A, TUBB, TUBB2B, TUBB3, TUBB4B, TUBB6, TUFM, TXNDC9, U2AF1, U2AF2, UGDH, UPF1, USP54, VARS1, VIM, VIPAS39, VPS33B, VWA8, WARS1, WDR1, WDR33, WDR70, WDR82, XRCC5, XRCC6, XRN1, XRN2, YBX1, YLPM1, YWHAB, YWHAE, YWHAZ, ZC3HAV1, ZFP36
